Paper: PMC11362461
Source: Rummagene, which extracts columns of genes from supplementary tables. Genes are given as human symbols even where the study used another organism, and not in the table's order.

Column: 41598_2024_70669_MOESM1_ESM.xlsx-Supplementary_Table_S1-Unnamed_1
Genes (758): ITGB3BP, HNRNPA3, HMGA2, IFIT5, NEBL, ARL1, ZNF766, EHF, UGGT2, TBC1D20, SRP14, NUDT13, RPS6KC1, TNFAIP8, TMEM123, OLA1, SLC35F5, DUSP16, ARL2BP, ADARB1, DNAJC5B, RIMOC1, CHRM2, TAF8, HAUS7, LPAR2, PPP1CC, TSN, SLC25A36, RCAN2, RAB3C, PXMP4, RNF11, TMEM158, LNPK, UBE2N, FAABTP, PTGFRN, GOPC, NUP42, SAMD8, TSLIG3A, CD28, GLRA3, TMEM170A, PTGER2, SLC17A4, MGAT4A, MIGA1, C3orf70, APOOL, HNRNPH3, PRRC1, UBE2D3, MFF, BTBD18, ZBTB18, MLANA, TMEM119, QKI, GGPS1, RITA1, GPR39, FBXO3, CLRN1, RNF144B, GTPBP10, FGF14, CYP3A5, DCAF10, PTEN, CHURC1, TAFA1, FBXO28, TBPL1, DNAI4, HERC4, CYB561, BCL2, UBTD2, PPP1R1A, IFRD1, SPSB1, RSPRY1, ZMAT3, ARL5B, HPGD, CDH19, VNN2, TRDMT1, FGF18, RGS17, SELENOK, SYAP1, SLC25A27, FBXO45, CLMP, SRSF12, LMO3, MAP3K7CL, SKAP2, TTC14, ATL2, SLC66A3, SMAD3, SMARCE1, FAM86B2, PNRC1, ENSA, ADCYAP1, EQTN, CACNB4, DBT, S100A16, PRR15L, CTAGE1, SLC6A11, ERGIC1, UBE2H, COPZ1, ARMCX3, MASP1, ORMDL1, MRPL3, CCDC93, PPP6C, SPTSSB, PHF20L1, RPS15A, CNOT6L, PLD5, ACP1, RDH10, KCNMB2, PATE3, SALL1, SETD7, EPB41L5, PYGO1, RBM23, IRF5, BEAN1, SDC1, STX7, LIMS1, LAMP2, ACOT13, C11orf58, NAPG, ZBTB39, ONECUT1, ING2, SAP30L, MRPS25, PEX13, SIN3A, LGALSL, FGF7, ABCC5, PABPC4L, MRPL35, USP25, THEM4, BLOC1S4, NRAS, KLHL28, ZNF226, METTL14, DNAJB4, RILPL1, CEBPZOS, NABP1, CYCS, FGF9, NTAQ1, TMEM192, PRMT6, C8orf34, CYB5B, C9orf85, DYM, TPM3, DNAJC5G, CDC7, DR1, ADAM28, SMIM19, ENO1, ARPP19, SNRNP27, TTC33, MZT1, PLPP6, CPEB3, SRP19, BTN2A2, TUBE1, GABRA2, RNASE13, RBBP6, COXFA4, CCDC71L, EBAG9, MDM4, ZC3H8, THPO, ZBTB26, CHCHD7, DCUN1D1, GPR63, ARMC10, CBX5, OLFM3, TP63, TRMT13, COQ3, TMEM200C, CHMP1B, FAXC, LIN7A, RFLNB, PCNX4, PGRMC2, PSTK, GNG12, ZBTB34, SCP2, PALS1, TNFSF8, RARB, C20orf202, RP2, NARS1, GPATCH2, STK17B, RNF24, CDC42SE2, MOBP, NUDT3, MAFB, SRP9, DSN1, ENPEP, AFG1L, LRRC57, AGO1, F3, TMED7, IRAK3, CDK5R1, PAWR, TPD52L3, EPM2A, CREBL2, PRKAB2, C3orf80, MTUS1, ABITRAM, SGCD, BTLA, APH1B, TSPAN5, ASH1L, DHFR, PTPN22, RNF146, SAA2, NAP1L1, PLEKHS1, ECH1, GABRR2, EIF4EBP2, ATP5MC3, SHLD1, SUGT1, MPC2, LHFPL6, VEGFA, LEPROT, ZNF771, SNX20, FAM32A, POF1B, SFMBT1, RAB4B, IFI44L, TLCD5, POP4, DRC5, NDUFAF5, TCF24, ISCA2, CPSF7, SZRD1, HIBCH, UBXN2A, TMSB15B, TAF1D, MOB3B, N4BP1, FAM124A, ZFAND1, TMEM236, ZNF583, NKAIN2, WNT3A, IGSF6, TFB1M, LAMA4, NEXMIF, SPX, MORF4L1, MEMO1, ERMP1, PLAG1, IL25, TPBG, WEE1, RAB11A, DERL2, HTR5A, NARF, ZSCAN30, SOX4, SKP1, XTBD1, SSX2IP, TMEM100, FAM168B, STRN3, RFXAP, SLC16A7, MSANTD3, MOB4, SLC19A2, PRRG4, CD68, TMEM167A, VAPB, ZNF599, STXBP3, TACR3, CCDC152, CD84, FSTL1, TRAPPC6B, MAPK4, TBX20, HSPE1-MOB4, RSAD2, GALNT11, MISO1, CIRBP, IL17F, PRR3, SAMD5, ORC6, FRMD3, SULT1B1, GMFB, CHIC1, MEGF9, MB, COX15, GFER, DCTN5, MED12L, MAOA, TTC19, ADAT1, DPH3, DYNLRB1, FGF10, GGACT, RPH3AL, PAG1, GLIPR2, CERS6, MYOCD, NOA1, C1orf210, RGS7BP, RALB, NPFFR1, PTH, BORCS7, LHFPL5, METTL2B, FRA10AC1, ADAMTSL5, EMP1, SIX4, PRMT3, HNRNPLL, CMTM4, PSMG2, PPIL4, TRAPPC13, DNAJC3, SFT2D2, DGKH, DCDC2, CRLS1, ZDHHC22, CD59, ZNF606, BTN3A2, RNF138, TMEM41B, ANGEL2, HDAC9, SLC9B2, ECM2, NRXN1, CEBPD, CALM3, ZNF41, LHFPL4, PTER, RANBP3L, SCN8A, KATNAL1, ZNF432, FGF2, CPLX4, MAGOHB, KRT222, TIMCC, SLC25A5, PSPC1, PCGF5, GNAQ, ERP44, HELLS, SRSF10, DUSP11, ZBTB44, WNT7A, GPATCH2L, C12orf76, PSME3, BIRC5, PSRC1, RPRD2, DLEU7, SULF2, GREM1, FKBP11, GSKIP, SYNJ2BP, CCDC198, EPC2, NPL, LRRC40, SCN3B, SEC22A, PCMTD1, SPCS3, TADA1, TRUB1, TTR, TRIM33, MCCD1, ATP13A4, SAR1B, POLE4, GRK4, SMAGP, NR2F2, ARSK, PYM1, EYS, PTPN20, AGTRAP, MAF, ARL8B, ZBTB10, RNF41, PLA2G2C, FHL5, FMN1, C1orf50, SFRP1, TSC22D3, MRPS17, TRIQK, ARPC4, HOXA1, KCNMB3, TRIM13, ZNF480, DMTF1, ASF1A, CIMIP5, NEK9, NUDT4, YIPF6, FAM53C, SYT11, LPAR4, CREB1, RPA3, C17orf75, STYX, VEZF1, LHFPL2, FGFR1OP2, HMGCLL1, CALCB, DTNA, PDLIM5, BAG3, MMP16, C1orf21, FUT9, ZNF546, RAP2A, TMED7-TICAM2, PRPS1, CFAP20DC, ANKRD49, GOLM2, TMED5, PROK2, GNAS, ARK2C, EIF5AL1, ZNF415, AK4, CSGALNACT2, HRK, CCDC126, C1orf52, OMG, PAFAH1B2, LLPH, SREK1IP1, ZNF616, IKBKB, RFTN2, DKK3, RUBCNL, CAPZA2, TTPAL, ETFRF1, PRKCE, DMRT2, GBP7, PSENEN, TUBB3, MOCS2, HSPB3, LEPR, HINT1, RFX3, DLK1, TMOD2, BLOC1S2, KCNE3, SERBP1, RNF181, CHRAC1, TRIM50, LIPT2, H3C14, BACE2, ALG14, NPR3, IRAK1BP1, ADM2, HAPSTR1, CXCL16, LYRM1, USP40, CGGBP1, RPS29, GBGT1, LRATD2, GJB7, MOB1B, L3HYPDH, FIBIN, LRRC51, MTHFD2, CCND1, CSDC2, NPY2R, SLC35D2, FAM120AOS, RUMY3, CCL22, NREP, AMOT, ATG12, APEX1, RNF182, ENDOU, METTL21A, SS18L2, BCL7A, KPNA4, TRIM35, NTNG1, PPP1R27, UPP2, SLC25A15, NGEF, DYNC2LI1, TRIM58, RBM48, SMIM12, VSX2, RPL24, ZNF664, MED28, PAIP2B, IGF1, ZNF568, DCN, ADD2, COPS4, SDHAF4, KEAP1, GLS, SLC16A10, BCL2L15, SNTN, CXCL11, CAPS2, ASPH, ERI1, SNCA, PPP1R11, PPIC, YIPF4, KSR1, PIP4P2, ZNF704, RERG, UEVLD, ATG16L2, VIL1, SPINDOC, NEK1, PIAS2, ZNF140, RAD51B, NIPAL1, PAGR1, BMPR2, AMER2, ENTREP1, TTC39A, TP53AIP1, SEMA6D, TYW2, RFESD, CD160, MPPED2, NPEPPS, STK33, RYBP, SYNPO2, PTGFR, DCAF7, GBP6, COX7A2L, LY6K, SKA2, SLC4A4, TMEM68, GPR75, RAB30, UBE2J1, VPS8, PCDHA1, BTN3A1, STX11, SLC31A1, RELL1, SH3BGRL2, IL12A, TSPAN14, PLEKHA1, ST8SIA4, TSPAN11, PCDH17, ZNF772, RBMS1, C15orf61, SERTM1, TUBB6, TOMM20, COX14, IL20RA, ZNF260, ZBTB37, TTL, ARB2A, TSPAN31, PIGM, ROMO1, NEGR1, ZNF774, CLEC1B, SLC20A2, NAA50, SLC35G1, COL5A2, DLAT, MBLAC2, SMIM7, GNAI3, OOSP2, STX17, UBE2L6, SEPTIN2, ZBTB35, TMEM182, TMF1, VTI1A, VASH1, PPP1R3D, TMED3, GLIPR1L2, SLC1A2, E2F6, RTN3, PRXL2A, NEK10, PSMB5, DYNLL2, GATAD1, NXT2, MEOX2, DLGAP1, AIG1, RRP15, SAXO6, GNG7, RPP21, SPRED1, PABIR3, SRPX, SUMO1, GPR180, PLPP3, DNAL1, IKBIP, GTF2A1, MRPL30, GNRHR, GPR22, BCCIP, CYTH1, LRRC59, MPZL3, IGFBP2
